Gene lists read by software from the paper's tables and supplementary files (Rummagene). Names were converted to human gene symbols, whatever the organism studied; row order is not kept.

Genes (24): ALB, ANGPTL7, ASNS, BNIP3, CHAC1, DDIT3, DDIT4, DUSP1, GPX2, JDP2, MT3, NCF2, NOS2, OXSR1, PCK2, PTGS2, SELENOS, SESN2, SLC1A4, SLC7A11, SRXN1, TSC22D3, TXNRD1, UBC
Column: Data_Sheet_1.docx-0-Gene_Symbol
Caption: 123 FRGs and 2,483 IRGs were obtained from the FerrDb database3 and ImmPort Resources4 (**Supplementary Tables S1**)  Click here for additional data file

Genes (23): ARRDC3, ATF3, ATF4, ATP6V1G2, CBS, CEBPG, GDF15, GPT2, HERPUD1, KLHL24, LURAP1L, PSAT1, RGS4, SLC3A2, SLC7A5, TRIB3, TUBE1, TXNIP, VEGFA, VLDLR, XBP1, ZFP69B, ZNF419
Column: Data_Sheet_1.docx-0-Gene_Symbol_1
Caption: 123 FRGs and 2,483 IRGs were obtained from the FerrDb database3 and ImmPort Resources4 (**Supplementary Tables S1**)  Click here for additional data file

Genes (21): AGPAT3, ATP5MC3, CXCL2, EIF2S1, FTH1, FTL, GPX4, HAMP, HAVCR1, HMOX1, HSD17B11, HSPB1, IL33, IL6, MAFG, RELA, RPL8, SETD1B, SLC40A1, TF, TFRC
Column: Data_Sheet_1.docx-0-Gene_Symbol_2
Caption: 123 FRGs and 2,483 IRGs were obtained from the FerrDb database3 and ImmPort Resources4 (**Supplementary Tables S1**)  Click here for additional data file

Genes (22): ACSF2, ALOX12, ALOX15, ALOX5, ATF4, DRD4, DRD5, EIF2AK4, EIF2S1, GPX4, HMGB1, IREB2, MAP3K5, MAPK14, NFE2L2, SLC2A1, SLC2A12, SLC2A14, SLC2A3, SLC2A6, SLC2A8, STEAP3
Column: Data_Sheet_1.docx-0-Gene_Symbol_3
Caption: 123 FRGs and 2,483 IRGs were obtained from the FerrDb database3 and ImmPort Resources4 (**Supplementary Tables S1**)  Click here for additional data file

Genes (21): AURKA, CAPG, ELAVL1, GABPB1, HBA1, HIC1, HMOX1, HNF4A, NFE2L2, NGB, NNMT, PLIN4, PRDX1, RIPK1, RRM2, SLC3A2, SLC7A11, SP1, STMN1, TFAP2C, YWHAE
Column: Data_Sheet_1.docx-0-Gene_Symbol_4
Caption: 123 FRGs and 2,483 IRGs were obtained from the FerrDb database3 and ImmPort Resources4 (**Supplementary Tables S1**)  Click here for additional data file

Paper: PMC8441018
